Paper: PMC10754559
Source: Rummagene, which extracts columns of genes from supplementary tables. Genes are given as human symbols even where the study used another organism, and not in the table's order.

Column: medi-102-e36773.nxml--Unnamed_0
Caption: 3 active ingredients were luteolin, quercetin and wogonin. The 5 core targets were IL-6, AKT**1**  Statistical results of molecular docking binding energy (binding energy/kcal mol−1)IL-6AKT1TP53STAT3TNF
Genes (5): AKT1, IL6, TNF, STAT3, TP53
